Source: Rummagene, which extracts columns of genes from supplementary tables. Genes are given as human symbols even where the study used another organism, and not in the table's order.

Genes (12): ARID1A, ARID1B, ARID2, ARID3B, ARID3C, ARID5A, ARID5B, JARID2, KDM5A, KDM5B, KDM5C, KDM5D
Column: ECAM2022-1150390.nxml--Gene
Caption: KDM5A, KDM5B, and JARID2 were markedly upregulated in HCC than that in normal groups (**Table 2**)  Transcriptional levels of AT-rich interaction domains (ARIDs) between HCC and normal liver tissues (ONCOMINE)ARID1AARID2ARID3AARID4BKDM5AKDM5BJARID2

Genes (7): ARID1A, ARID2, ARID3A, ARID4B, JARID2, KDM5A, KDM5B
Column: ECAM2022-1150390.nxml--Gene_name

Paper: PMC9410793
